Paper: PMC7671874
Gene lists read by software from the paper's tables and supplementary files (Rummagene). Names were converted to human gene symbols, whatever the organism studied; row order is not kept.

Column: iovs-61-13-17.nxml--Unnamed_0
Caption: a viable anti-inflammatory approach which also preserves retinal function. We identified 25 inflammatory genes (**Table**)  Top 25 Differentially Expressed Mouse Inflammatory Genes in Bacillus-Infected Eyes at 10 Hours PostinfectionGene SymbolCXCL2CXCL1CXCL3CSF3CCL20CCL4IL-6CCL3IL1βCCL2CHI3L3CCR1CSF2CCL7CXCR2PTGS2IL-1αNLRP3AREGCXCL5CXCL10TNFαFOSIL23αIL1RN
Genes (20): AREG CCL2 CCL20 CCL3 CCL4 CCL7 CCR1 CSF2 CSF3 CXCL1 CXCL10 CXCL2 CXCL3 CXCL5 CXCR2 FOS IL1RN IL6 NLRP3 PTGS2
